Paper: PMC10140421
Source: Rummagene, which extracts columns of genes from supplementary tables. Genes are given as human symbols even where the study used another organism, and not in the table's order.

Column: DataSheet1.DOCX-1-Gene_symbol
Caption: Click here for additional data file
Genes (151): RNF144B, WWC1, CCK, RASGRP1, RPP21, TSPY8, TSPY10, ZNF19, TRIM36, CNR1, NLRP13, LRRC17, SRRM3, PMAIP1, MT1H, PYCR1, KDM4E, ATP8A1, ZP4, MAGEA8, PON1, GLRX, COL24A1, NCR1, TSPY9, LYRM9, HTR2C, PIK3R5, ALDH2, KLK13, C4orf33, RBMY1J, LEF1, SVEP1, CHST5, SHISAL2B, TRPV2, CCN2, CXCL16, HBZ, JAG1, RBMY1E, BOC, ITIH6, ASS1, NELL1, MTMR11, PDGFRL, PAGE5, GBA3, APOBEC3C, TRIM49D1, IFITM1, CNNM2, PKHD1L1, CXorf49, LOXL4, LRRC20, GPX2, SEPTIN6, CPXM2, ANKK1, THBS4, SMLR1, TIMP3, SLC6A9, TMEM176B, MORC1, VIM, RBMY1F, PRDM11, SOX17, PLAU, GRIN2B, KLHL3, SLC28A1, TNFRSF10C, SLC30A8, GABRA3, C10orf90, ADGRD1, ITPRIP, APOC4, AHNAK2, DLK2, SULT4A1, DRD2, SPATA20, ABCA1, SKA1, KBTBD3, TSPY1, GAGE12J, CAMKV, GAGE2E, TRIM17, SLPI, CYP19A1, IL22RA1, PGGHG, ACVR1C, ARHGAP36, TMEM107, TDRD6, CMKLR2, EBF1, MLYCD, RBMY1B, CIROP, ANXA1, POGLUT1, GAGE12C, PKIA, TSPY3, SLC12A7, DGKK, GJB4, PIK3R2, CD37, TRIM43, PAPOLB, LGALS2, NOTCH2NLB, ARHGEF28, IL32, FGA, NTRK3, GAGE12F, H2BC15, RSPO2, PIMREG, PPP1R11, DNAAF11, C1QTNF9, LAMC3, ADCY5, PORCN, CPNE4, PKDCC, TEX101, GYPC, TSPAN31, VCY1B, PCDH9, PHACTR3, HAL, CDH5, FCGRT, ANK1, DNASE1L1, MARCHF2

Column: DataSheet1.DOCX-2-Gene_symbol
Caption: Click here for additional data file
Genes (12): SPATA20, MAGEA8, CPNE4, TRIM36, DGKK, C10orf90, CNNM2, TSPY1, NLRP13, FCGRT, NELL1, RBMY1J

Column: DataSheet1.DOCX-3-Gene_symbol
Caption: Click here for additional data file
Genes (10): ALDH2, PLAU, SOX17, GPX2, CDH5, PON1, ITIH6, SMLR1, CCK, DLK2

Column: DataSheet1.DOCX-4-Gene_symbol
Caption: Click here for additional data file
Genes (30): VCY1B, MORC1, CPXM2, APOBEC3C, SLC6A9, DRD2, SLPI, IFITM1, JAG1, ANXA1, TRIM43, ACVR1C, GLRX, PAPOLB, TRIM49D1, SLC28A1, GBA3, NELL1, GAGE12C, ARHGEF28, CXCL16, TSPY1, CAMKV, MT1H, CMKLR2, VIM, KLK13, PRDM11, LRRC20, SEPTIN6
